Gene lists read by software from the paper's tables and supplementary files (Rummagene). Names were converted to human gene symbols, whatever the organism studied; row order is not kept.

Genes (5): MMP17, FHL2, CISH, HES2, CTCF
Column: LSA-2019-00497_TableS6.xlsx-Sheet1-Table_S6_qPCR_Primers

Paper: PMC6769255
